Paper: PMC2865249
Gene lists read by software from the paper's tables and supplementary files (Rummagene). Names were converted to human gene symbols, whatever the organism studied; row order is not kept.

Column: v1.xml-Table_3b-Gene
Genes (13): ABCA1, ADIPOR2, BMP6, CETP, CPT1A, FADS1, LCAT, LIPC, LPL, MVK, PLA2G15, PPARA, SMPD2

Column: v1.xml-Table_5b-Gene
Genes (10): CENPE, DNAL4, HCN4, KIF11, KIF21A, KIF2A, KIF3C, KPNA2, MAP3K11, PCLO

Column: v1.xml-Table_6b-Gene
Genes (13): CCL11, CCR6, CSF3, HLA-C, HLA-DQA2, IFI30, IL23R, IRF1, MICA, NKX2-3, NOD2, PTPN22, TNFSF15

Column: v1.xml-Table_7b-Gene
Genes (7): ABCA1, ABCD3, CETP, LCAT, PPARA, PPARD, PSAP
